Paper: PMC12905293
Source: Rummagene, which extracts columns of genes from supplementary tables. Genes are given as human symbols even where the study used another organism, and not in the table's order.

Column: 41598_2026_37373_MOESM1_ESM.docx-0-Gene_Symbol
Genes (6): BCL2L11, CCNB1, FOS, GADD45B, JUN, TP53

Column: 41598_2026_37373_MOESM1_ESM.docx-1-Gene
Genes (24): APAF1, BAX, BID, BTK, CARD8, CASP3, CASP6, CASP7, CASP8, CASP9, CREBBP, CXCL11, EGR1, EGR2, EGR3, FADD, FAS, FOSB, GADD45B, ID2, JUN, SOCS3, TNF, UQCRFS1
